Source: Rummagene, which extracts columns of genes from supplementary tables. Genes are given as human symbols even where the study used another organism, and not in the table's order.

Genes (5): JUN, NOTCH1, CSF1, ADAM8, LDB1
Column: mmc1.pdf-4-ENSG00000068878

Paper: PMC10910311
